Paper: PMC10928171
Gene lists read by software from the paper's tables and supplementary files (Rummagene). Names were converted to human gene symbols, whatever the organism studied; row order is not kept.

Column: 41467_2024_46550_MOESM1_ESM.pdf-14-Atom
Genes (9): C4A C12orf57 C5 C6 PLAC8 C7 C3 C2 NR4A1

Column: 41467_2024_46550_MOESM1_ESM.pdf-14-Atom_4
Genes (13): C6 PLAC8 C3 C12orf57 SUPT20H TBL1XR1 C2 C9 C7 C4A C5 BBS9 POLR3F
